Paper: PMC2734845
Source: Rummagene, which extracts columns of genes from supplementary tables. Genes are given as human symbols even where the study used another organism, and not in the table's order.

Column: 1752-0509-3-77-S4.xls-Probe_sets-Gene
Caption: of interest (see Methods). The data are available in the GEO database (GSE13837 at [**4**)  Additional file 4List of probe sets used, processed microarray data, and visualisation of expression time courses for the genes analysed. Raw data are deposited under accession number GSE13837 at   Click here for file
Genes (9): ETS1, JUND, SMAD7, SMAD3, JUN, TIMP1, MMP3, MMP13, COL1A1

Column: 1752-0509-3-77-S4.xls-Probe_sets-Gene_1
Genes (9): TNF, SMAD4, FOS, TGFB1, NFKB1, COL1A2, MMP1, MMP9, JUNB

Column: 1752-0509-3-77-S4.xls-DataTimeCoursesPatients-Unnamed_1; 1752-0509-3-77-S5.xls-GSE2624_DATA-GENE
Genes (18): MMP3, COL1A2, NFKB1, JUNB, COL1A1, MMP1, MMP13, SMAD7, MMP9, FOS, TNF, TIMP1, JUND, TGFB1, SMAD3, ETS1, JUN, SMAD4

Column: 1752-0509-3-77-S5.xls-GSE1742_DATA-GENE; 1752-0509-3-77-S5.xls-GSE1742_DIAGRAM-GENE
Caption: Unfortunately, no data about the protease genes were available in this dataset (additional file **5**)  Additional file 5Processed and visualisation of GEO Data. Data were extracted from GSE1742 (TGFβ1) and GSE2624 (TNFα) at   Click here for file
Genes (13): TIMP1, SMAD4, JUN, NFKB1, MMP13, SMAD3, SMAD7, FOS, COL1A1, COL1A2, JUND, ETS1, JUNB

Column: 1752-0509-3-77-S5.xls-GSE2624_DIAGRAM-GENE
Genes (13): SMAD4, JUND, TNF, COL1A1, TIMP1, JUN, SMAD7, NFKB1, SMAD3, FOS, JUNB, COL1A2, TGFB1

Column: 1752-0509-3-77.nxml--Name
Caption: For our analysis we used a collection of **1**  List of genes used in this analysisCOL1A1COL1A2MMP1MMP3MMP9MMP13TIMP1ETS1FOSJUNJUNBJUNDNKFB1SMAD3SMAD4SMAD7TNFTGFB1
Genes (17): JUN, MMP13, TIMP1, TGFB1, MMP9, JUND, COL1A2, COL1A1, SMAD4, TNF, FOS, MMP3, SMAD3, SMAD7, ETS1, MMP1, JUNB

Column: 1752-0509-3-77-S7.xls-Simulation_Data-cases_n; 1752-0509-3-77-S7.xls-Simulation_Data-Unnamed_15
Caption: discretised observed time series and the final simulations see the additional files 6 and **7**  Additional file 7Histograms of gene expression simulation. The simulations for TGFβ1 (blue) and TNFα (red) were run for 12 time steps (x-axis) and for each initial state derived from the patients' data separately. A simulated expression of 100% (y-axis) means that in all six cases the gene was on  Click here for file
Genes (17): SMAD7, COL1A1, COL1A2, MMP1, TGFB1, TNF, MMP13, JUN, NFKB1, MMP9, ETS1, JUNB, JUND, SMAD4, MMP3, FOS, TIMP1
